Gene lists read by software from the paper's tables and supplementary files (Rummagene). Names were converted to human gene symbols, whatever the organism studied; row order is not kept.

Genes (6): C7, C3, C4A, C5, C6, C2
Column: 41598_2022_Article_26148.nxml--Cmp
Caption: Seven 2,3-dihydroquinazolin-4(**1**)  Cytotoxic effect of the seven substituted 2,3-dihydroquinazolin-4(1H)-ones analogues (C1-C7) against PC3 and DU145 prostate cancer cell linesPC3C1C2C3C4C5C6C7

Paper: PMC9751122
